Source: Rummagene, which extracts columns of genes from supplementary tables. Genes are given as human symbols even where the study used another organism, and not in the table's order.

Genes (72): ACTA2 ACTB ACTG2 ACTN1 ADSL AHCY ANXA1 ANXA5 ANXA8L1 ARHGDIA CALM1 CAPZB CCT3 CCT8 COX6B1 CTSD CYB5B DCTN2 DDX1 DLST EEF1D EXOSC6 FKBP4 FUBP1 GSS GSTM3 GSTP1 H4C11 HARS1 HMGB1 HNRNPC HSP90AB1 HSPA1A HSPB1 LDHB MRPL12 MTHFD1 MYL12A NDUFS3 PAK2 PCNA PDHA1 PHGDH PLIN1 PLS3 PPA1 PRDX6 PSMB6 PSMD4 RDX RPLP0 RPLP2 RPSA S100A13 S100A2 SAE1 SERPINB5 SET SFN STARD10 STMN1 TCP1 TOR1AIP1 TPD52L1 TPD52L2 TPI1 TUBA1C TUFM TXN VAT1 VCP YWHAQ
Column: JO2024-9925970.nxml-Table_1-Gene_ID

Genes (77): AHCY ALDH1A3 ANXA1 ANXA5 ARHGDIA ATP5F1A CALR CAPZB CCT6A CLTA COX5A CPNE1 DDI2 DDX39A DLAT DLST DPYSL2 EEF1D EEF1G EIF3E EIF3F EIF3I EIF4A3 EXOSC6 G6PD GARS1 GLUD1 GOT1 GSTP1 H4C11 HARS1 HSP90AB1 HSPA1B HSPB1 HSPD1 LDHA LDHB LTA4H LXN MAD1L1 MAT2A MSN MYL6 NDRG1 NSFL1C P4HB PCYT2 PDCD6IP PHB1 PLS3 PRDX2 PRDX6 PRKCSH PSMA1 PSMD11 PSME3 PTGES3 RPLP1 RPS18 RPSA S100A6 SDHA SERPINB5 SET SFN SND1 SOD1 STMN1 TALDO1 TCP1 TOR1AIP1 TPM3 TUBA1A TUFM USP14 YWHAQ ZYX
Column: JO2024-9925970.nxml-Table_2-Gene_ID

Paper: PMC10798840
